Gene lists read by software from the paper's tables and supplementary files (Rummagene). Names were converted to human gene symbols, whatever the organism studied; row order is not kept.

Genes (809): MRPL18, FSIP2, LURAP1L, ADAMTS10, SSBP3, PLP1, EBF3, LMX1B, IQGAP2, SOSTDC1, FAM162A, ZNF426, ZSWIM6, TNMD, TENM4, CD151, HMGN3, HS3ST5, AKR1C1, SOX4, AEBP1, CSRP2, IRX3, KLHL41, NUDT10, PPFIA2, MCOLN1, PANX2, WNT11, NAT14, SMARCD3, ARHGAP24, EFNB2, BACH2, G0S2, LIX1, CCNJL, RAB3B, HEMK2, ZNF772, CLHC1, HDX, MAP2K6, PRKAR2B, CALD1, KCNS1, IFTAP, DHRS3, AJUBA, HSPA1L, TXNRD1, TSPAN12, CHORDC1, QPRT, NDRG2, H1-1, TWIST2, NNT, SLC8A3, GDF10, H2BC9, MMP3, SMC2, CDKN3, TTYH2, OSTN, AHSA1, HLA-E, PRKG2, HOXD11, EHD2, EPHA7, CACNA1H, PLCL2, NRXN1, RUNX1, TPGS2, SLC25A28, SH2D3C, ANKRD50, ACSF2, HSPE1, GADD45G, HMMR, KAT6B, BCL11A, MSX2, ASIC1, GATA2, CA10, CDC25A, EBF2, SALL2, LSMEM1, KCTD1, PLPP4, NAALAD2, HBG1, RUMY1, RHOJ, CYFIP2, CLDN1, FREM1, CA14, TNC, AFAP1L1, TRAF3IP2, IGF2BP1, AQP1, HIVEP2, HLA-B, NEFM, GPM6A, CENPV, PLA2G2A, COL6A6, HMCN1, FJX1, DNAJC13, STIM2, H2AC8, SLC44A3, TMEM108, MCAM, WWP2, CCNJ, LCP2, PLXNC1, MAP2, PTCH1, FHL3, ANGEL1, PTGER2, FCGR1A, DEDD2, OPN3, ADAMTS7, MAB21L1, IL17RD, PDZD11, EOMES, PDPN, TMEM59L, ZNF253, HHIP, ASS1, GAP43, JAKMIP2, WASF1, TAFA2, FILIP1L, NOTUM, MBNL2, SKIC8, SNCAIP, ADAM23, NES, ACYP1, FANCL, BMP8B, SULT1E1, SDHAF3, E2F5, CITED1, CDH2, HBZ, SCAI, CHURC1-FNTB, POLR2L, ANXA3, ACRBP, CHN1, MCM4, S1PR3, ARSI, ST6GAL2, PCDH11X, CEP15, GCLM, SLIT3, PLK1, PRRG3, CSRNP3, DPP6, MEOX2, IER3, CABYR, ADAMTS12, PTPRD, PRIMPOL, SENP7, ZNF776, SMPX, STEAP1, CBR3, ZWINT, PCSK6, PIK3R3, SMDT1, FXYD5, OSMR, F2RL2, SLC16A9, SH3GL3, THSD7A, CHI3L1, NAV3, TMEM54, P4HA1, CA2, HHLA1, NR2F2, CCND1, TCIM, HLA-C, SLC6A16, ST3GAL5, MATCAP1, NHERF1, HOXD13, HOMER2, STX11, NRCAM, WNT10B, MYL4, TNNT1, TLN2, TRIB2, MMP1, NCOA2, PDK1, STAC, ALDH7A1, PAFAH1B3, CDIN1, SORCS1, ATG9B, DACH1, TMEM132C, MT1X, TRIM69, DTX4, TRAF1, RNF150, GAS2, LY6G6C, UNC5D, PNLDC1, FTH1, SEMA5A, TTYH1, ZNF836, CUTA, NEFL, CHKB, OLFM2, PCDHB2, ZC2HC1A, POGLUT3, TRIL, HEPH, GABRG3, NHSL1, TMEM26, LOXL3, TET1, CYP27A1, KCNMB2, RAMP2, SINHCAF, ENC1, ICAM1, TICRR, FKBP2, CD24, MEX3B, SMPD1, ATRNL1, ATP10D, TNFRSF25, ZIC3, ADORA1, LMO3, AMPH, GALNT5, HSPA6, QSOX1, EMILIN2, C4orf46, DMAC1, ARG2, LCN2, PEAR1, ADAM15, TBX5, PCDH1, LPAR6, TRIM5, F2R, HSP90AA1, THBS4, BAG3, ST6GALNAC3, ZNF439, CMYA5, HSD17B4, MYH3, ZNF211, ZNF681, ACTC1, NDN, CACNA1G, EGFL6, NFIC, DOCK4, MAML3, RNASEH2A, LYSMD2, DMXL2, ASXL3, DNAJC4, OSR2, DPP7, ITGA4, NELL2, UBE2QL1, ADAM33, PROKR2, AVPR1A, PNMA8A, OPRK1, CXCR4, OLFML1, ZFR2, NXT2, ZNF138, TNFRSF19, DHDH, CHI3L2, STAU2, SPRY1, ZFAND2A, TSPAN18, PODNL1, SKA2, SMYD3, AK5, KHDRBS3, MCF2L, CYP1B1, HRC, BDKRB2, HES1, DOK6, PTH1R, ESYT1, APLP1, WNK4, CAVIN4, JARID2, UBD, ZFHX4, CPT1C, RUNX1T1, ZNF827, KCTD12, COL4A5, MTMR11, CGA, DNAJA1, DKK2, SLC2A12, H3C1, PTP4A3, CDH10, RCOR2, ARPP21, MXD1, PGF, PCDH17, AKR1C2, CYP26B1, TAP1, SNCA, OPTN, ERC2, SPIN2B, GREB1, ESD, ZNF608, CHRDL2, RNF157, EPAS1, STK36, FAT4, FBN3, PCP4, DNAJB6, PIEZO2, MOB3B, PCED1A, HEY1, FLRT3, SEMA4A, DCHS2, SCGB3A2, SERPINE2, NBEA, ERBB3, SEMA4D, LRRN1, TCF7L1, COL26A1, ANKRD36B, SULF2, ZNF467, NEDD9, GINS2, CFH, TSPAN11, SGIP1, DENND2D, TNNC2, HECW2, NOS2, FAM161A, HMOX1, CRABP1, HSPA1B, TNNT3, SMTN, GSE1, EPHA3, ASGR1, MBD5, HPSE2, PLAAT1, LRRC17, GRM4, PIK3C2B, TAMALIN, BAZ2B, ADAMTS9, ARK2C, CPVL, GCH1, NPTX2, TBC1D9, PDE3A, CLEC18A, ARSB, HSPE1-MOB4, SERPINF1, PLEKHG1, TAPBP, EMX2, FBLIM1, TBX18, ZC3HAV1L, PHYHIPL, PLXNA3, BNIP3, LRIF1, ZNF711, CERS1, ADGRL3, DIPK1B, GALNT3, SPARCL1, IFITM5, EGLN1, KCNE4, SKIDA1, RBFA, CECR2, AMOT, ZNF185, KERA, LRRC4C, PANX3, DMRT2, HILPDA, FOXP2, CALCRL, KANK4, LVRN, SQSTM1, STEAP1B, TCEAL7, ARL15, PRSS12, LANCL2, TMTC4, COPG2, TMEFF2, H2BC14, SEZ6L2, STOX2, SLC35B4, IFT27, JUN, SHROOM3, H2BC13, ZNF135, NNAT, BIRC3, PRKCG, MYL11, RCBTB2, SSBP2, LIN28B, CRABP2, EPHB6, ARID3A, MAP3K1, RAPGEF5, DUSP16, HSPA1A, ZMYM3, CNTN4, CHN2, RBM24, SHOX2, ZNF704, PDGFRA, TTLL7, PPP1R14A, FGFBP1, SELENOM, PRAC1, THSD4, CD68, USPL1, FGF12, SLC6A15, TREX1, IHH, HBE1, TBC1D19, CD59, HIC2, CD44, HBG2, FRAS1, BEND5, CTTNBP2, EPB41, PDGFD, KCNQ2, ADGRB3, HAND2, LRCH2, MEF2C, CDC6, TMBIM1, RAB3A, PHLDB2, EPHB3, ZSCAN23, MYL1, LDAH, CD82, MACROH2A2, RUMY2, SEMA6A, ADGRB2, SRGAP3, RAD51B, ROBO1, FIGN, ABCB6, SPACDR, KCNA1, LZTFL1, NR2F1, SHC2, HSPD1, LRRC4, NUPR1, LMNB1, GYG2, TNNC1, DUSP8, ENPP6, MYCN, AIF1, PDE7A, IL15RA, FNBP1L, TMTC2, TNNI1, ITPR1, MPDZ, PRTFDC1, CA9, HOXD10, MTFR2, HSF4, TOX3, DHFR, HGF, POLG2, TTLL1, LRP10, TNFRSF21, FAM184A, AQP3, POMT1, ZNF418, GLI1, VANGL2, GPM6B, NKAIN2, BMP3, HUNK, MYL3, CPED1, NFE2L3, CACYBP, CBLN2, KIF20A, FSCN1, IGLON5, METRN, CDC14B, BOC, CHRNA7, DNM3, DNASE1, PGK1, FBXL14, ZNF33B, C1QTNF7, ADGRL2, CLDN23, LRRN3, DPYSL2, EDN3, AZI2, LRRC28, TMC6, H2AC25, ATF3, HIF3A, MINDY2, GM2A, CTSL, DPH5, AFAP1L2, CKB, HLA-A, PLK2, PELI2, SYDE2, SLC18B1, ELL2, SLIT2, FKBP4, ADAM22, BIVM, HIBCH, GUCY1B1, KCNMB4, H2AC7, SEMA4G, MT1E, NINJ1, DNAJB1, COL23A1, MPPED2, HSPH1, CREG1, ZNF586, TNFRSF11B, SORCS2, SVBP, MLLT3, DCX, BCL3, TMEM254, TRIM32, TOX, CDKN1C, DNAJA4, MAGED4B, AHRR, MYB, SLC25A37, CHODL, JUP, MAP3K7CL, CYYR1, COL21A1, HELB, STAT5A, EXTL2, PPFIBP1, TMSB15A, TIMP1, GFRA1, MAGED4, FANCA, RBP4, HELLS, DLGAP1, ZNF713, RASL11B, NHS, RAPGEF4, PCDH8, ZC4H2, INSIG2, TBX3, EYA4, ALDOB, DLC1, MOB4, GOLGA8A, COL5A2, ANKRD37, H2AC15, TARBP1, SRD5A3, IQCN, ANXA1, ST8SIA2, TTN, EFNA3, H2BC17, CXCL14, SPOCK3, BRIP1, ROR1, ZNF618, BEX3, PPP1R3C, HOXC8, FNDC5, TMEM182, HCFC2, TMLHE, FOLH1, GRIN2B, LHX2, S100A6, DCN, ITFG2, RARB, SOD2, PSAP, TINAGL1, TSHZ2, LPAR2, TCF4, CDH18, GPR161, MYLIP, ASPN, PTPRG, LYN, CRISPLD1, SALL4, NCAM1, EPHA4, PURG, ISYNA1, STK33, SELE, PREX2, RERGL, BGN, FLRT2, ID3, NTM, SPAG17, NR4A3, WNT5A, NCKAP5, CBX8, ATP2C1, EYA1, LAMA5, SALL1, PALM, P4HA2, PCDH19, GRIK2, ENO3, CD200, TUBA1A, MARK1, CELF2, NRG1, SCARA5, COL13A1, SP7, CNTN3, MEX3A, C11orf96, MT2A, CXCL12, FKBP1B, NYNRIN, BICC1, GET1, GALNT15, TCP1, ZFHX3, CREB3L4
Column: 41467_2018_5573_MOESM11_ESM.xlsx-Sheet1-Unnamed_2
Caption: determine which genes were specifically enriched at each stage, we used WGCNA to define **9**  Supplementary Data 9

Genes (264): ARL4C, MAL2, RIN1, PHLDA2, TMSB10, VASN, SPTLC3, CD274, RAB11FIP4, PRNP, VCAN, SGCD, MAOA, GSTM4, MME, SYBU, WEE1, GLIPR2, C1orf54, UBE2L6, IGHMBP2, PFKP, GAL3ST4, CLCF1, BMP6, CEBPB, FAM20A, MMP19, SYT11, KLHL2, MXRA5, WNT9A, BASP1, MYEF2, LGR5, COL8A1, PTPRF, CDC50A, HSD17B11, FAM111A, EFEMP1, NPR3, NAPG, ACTA2, SACK1G, SIGIRR, PPARG, MSN, ZFP36L1, RDH10, MEGF6, THAP7, RFFL, FRZB, S100A3, MAP1B, SIX2, TSLIG3A, PAG1, LXN, BMP4, STK17B, CD72, PLXNA4, COL1A2, DKK1, ZNF404, RECK, BAALC, BTN3A3, IFI16, GASK1B, KCNK1, KLK10, MMP10, SPPL2A, APOBEC3C, FAM3C, LMCD1, SLC66A3, ANGPT1, COBL, PDF, ANKRD29, VGLL3, RBPMS, EPS8L2, THRB, ITGB1, KDM7A, ARHGAP28, GDF5, REEP3, CMKLR2, COL1A1, TRPV4, RHOU, PIEZO1, EIF4EBP1, DIO2, ITPRIPL2, SNORC, SELENBP1, CTSC, DDAH2, RECQL, DNAJB4, ITPR2, PHLDA1, NKX3-1, TTF2, SPRY2, GSTM2, LDLRAD3, YDJC, SERINC2, NR1D1, FERMT1, CC2D2A, RDH5, LAYN, SLC35G2, SNX8, CAV1, UCHL3, OLFML3, TWIST1, RND3, SYNJ2, ERN1, FBLN2, SLC26A7, SRPRA, FBLN5, AHR, ITGA5, PLAUR, BMP2, LAMB3, LIMS2, BRINP1, CSGALNACT2, CTSK, KAZN, ABRACL, ARHGAP20, MMP14, GPAT3, ZNF267, PRR16, DAPK1, XBP1, CDC37L1, LRRC32, ITPR3, KCNK5, OSR1, PPOX, PTPRE, SLC67A1, HSPB1, ADAMTSL1, LOXL1, SHMT2, ABLIM1, ITGA7, ITIH5, FNDC3B, NLGN1, TOMM34, PDE4B, DNAJB9, NEGR1, TEP1, WARS1, CHEK2, USP6NL, IL6R, MRAP2, KALRN, PDLIM4, GAMT, ABCA1, GSTM5, SLC25A23, ALPL, RHOF, SERPINA3, KIAA1217, FHOD3, SRXN1, EDA2R, MANF, ANGPTL1, CACNB3, SOCS2, SMOX, PLA2G4A, SLC8A1, ZNF385A, OLFML2B, UPP1, TK1, ENPP2, TUBA1C, IFI27L1, VEGFA, TPM1, TNFRSF12A, IGFBP4, SELENOP, TWF1, ITGB5, TRIB3, SLC1A5, FAM180A, COMP, MAP2K3, TNFSF9, FAM13C, MYH9, FGF10, MYEOV, RPS6KA2, CORO2B, PNP, SLC41A2, GLRX2, ADAMTS1, PLXDC1, CD248, TFRC, SLC39A14, LAMB1, TNFRSF1A, CAP2, ARL4D, ARHGAP6, LIPA, SH3TC1, FHIT, ANTXR1, SRPRB, TMEM200A, PCDH18, EXPH5, DHRS1, TAF10, TSTD1, IL7R, CLMP, FGFRL1, PTGIS, NR1H2, MAP1A, ADAMTS5, TP53I3, COL12A1, TGFBI, LGALS9, SLC9B2, TENM2, CASP7, TCN2
Column: 41467_2018_5573_MOESM11_ESM.xlsx-Sheet1-Unnamed_3
Caption: determine which genes were specifically enriched at each stage, we used WGCNA to define **9**  Supplementary Data 9

Genes (177): SLC7A11, ANKS1B, DDI2, TRIQK, CKS1B, CPNE8, ANAPC16, RAP1A, RNF24, SULT1A4, SYNJ2BP-COX16, FAIM2, ATP11B, ATP5MC3, DGUOK, PAPSS2, SHISAL1, CRIP2, SNRPN, SDF2, TGM2, BBS9, GABARAPL2, ENPP1, TCTN3, PLCD1, PCDHGC4, RPA3, SORT1, MAP3K5, GPRC5C, GRPEL2, KIAA1143, GPC6, ALDH1L2, TBC1D23, CXCL8, CCDC14, BEND7, C11orf71, SESN1, PYROXD1, SS18L2, DYNLL1, GRIA3, RABAC1, TWSG1, HSD17B12, SLC39A10, COL6A3, MTERF1, CLDND1, TMEM181, BNIP3L, LSM8, ADM2, HERC3, PERP, GPX8, SPINT2, COMMD3, DPAGT1, TPM4, CEBPD, SFT2D1, TMEM59, MKKS, SOAT1, TRAM2, TUSC3, SCD, TMBIM6, DUSP11, NDUFB5, APCDD1L, MED14, LARS1, MANBA, TMEM50A, STT3A, TSPAN2, USP9X, BBIP1, EDIL3, MRPS14, SFXN3, CCL2, CXXC5, SRI, IFI35, MSC, DSTN, LYSET, PRSS23, PGAP4, GLUD1, GGPS1, H1-4, ERLIN1, UNC50, BTC, CD9, DNAJC10, CARD19, WDR19, DPY19L1, IDH1, TRAM1, FAM107B, POMK, SH3KBP1, NECTIN3, CLDN12, ORMDL2, DKK3, TRNP1, LRP11, ANAPC11, CXCL3, CMKLR1, ALDH2, USO1, TCP11L2, HEBP1, SOWAHC, TMEM117, MAP1LC3B2, H2AZ1, LEPROT, VPS9D1, PSAT1, CMAS, TRIM47, CREB3L1, CHP1, ZNF428, GPRC5A, HYPK, VMP1, LYPD5, ULBP2, RBMS1, APOO, ULBP1, METTL4, BATF, S100A10, CDC25B, CTBS, SERINC3, GALNT7, TSPAN6, PENK, NEK7, FOXP1, SLC43A1, PAM, SPTLC2, SDC2, AKNAD1, RBX1, SLC36A1, SMIM14, PRRC1, CD164, SGK1, SLC2A4RG, CRLF1, XPOT, MFSD1, FADS1, AKAP12, FKBP8, CDK2AP1, ITGAV, C14orf119, SERINC1
Column: 41467_2018_5573_MOESM11_ESM.xlsx-Sheet1-Unnamed_4
Caption: determine which genes were specifically enriched at each stage, we used WGCNA to define **9**  Supplementary Data 9

Genes (182): ANK3, TBC1D2, BST2, DPP4, PLPP1, QPCT, CH25H, SUSD2, SGCA, EPSTI1, GPNMB, RARG, SEMA3E, PILRA, HS3ST3B1, B3GNT7, PLTP, PDLIM2, PSMB9, TXNIP, TIAM2, MYBL1, ACLY, CPA4, RIPK3, ISG15, C1QTNF5, CHD7, XAF1, CASP1, IL11, SPRY4, MFAP3L, PI3, EDEM3, YPEL2, COXFA4L3, ANGPTL5, NFXL1, ANGPT2, RAB4B, C3, MSI2, SERINC5, UBA7, ANPEP, PLAAT4, IFI6, KYNU, GFPT1, STAT4, ATE1, S100A4, SLC20A1, SOX5, MT3, OAS3, TRANK1, TNFRSF10D, RARRES1, DDX60L, DRAM1, SAMD9, MT1B, PARP9, ITGA10, ID4, CCL5, RSAD2, IFIH1, SAMHD1, PARP14, CYP7B1, LNX1, GBP1, HERC6, LRATD1, APOL1, MGARP, CDH13, LRRC8A, MDFI, PTGFR, MFAP5, LIMA1, MGAT5, STON2, FZD9, EGLN3, LY6E, PDGFA, XRRA1, IGSF10, BMPER, GPSM1, AOC3, CTSS, ANKH, CXCL6, CXCL5, OAS1, GALE, CERK, OAS2, PDZK1IP1, FEZ1, NLRC5, PREX1, PODN, CMPK2, PSMB8, IFI27, SSR3, IFIT1, CLEC3B, VEGFC, IL13RA2, TGFA, SPINK13, IFI44, IFIT2, SDK2, HOXC10, IER3IP1, PTGDS, B4GALNT3, FGF7, STAT1, SH3RF2, MIA, GDF15, PKNOX2, ZNF669, SCIN, CHST3, PYCR1, TLR3, SMIM31, SAA2, NGEF, PPP1CB, FMO2, CDKN2C, ANO1, GFOD1, MX1, THEMIS2, STEAP4, ABCB9, CEP104, IFI44L, SNAI1, CSRNP1, TVP23B, DHX58, HLA-DMA, PLA2G12A, CFB, STX1A, OASL, TMSB4X, NFASC, GGT5, C2, SETD9, AOX1, FZD8, CA12, EIF2AK3, ACAN, SOX9, ADCY4, THY1, COL15A1, CHAD, IFIT3, ING1, EHD3, LGALS3BP, PALD1, CCN5, CCL8
Column: 41467_2018_5573_MOESM11_ESM.xlsx-Sheet1-Unnamed_5
Caption: determine which genes were specifically enriched at each stage, we used WGCNA to define **9**  Supplementary Data 9

Genes (235): LEF1, MKI67, CDC45, MEIS1, CKAP2L, SLC31A2, ARHGEF9, TACC3, CCNG2, NUCB2, H3C2, OSGIN2, MRPL24, NDP, RAB30, H3C11, PTTG1, H2AC14, TPX2, LONRF3, STK17A, ARHGAP19, KIF18B, LYZ, ADGRA2, ADD3, TMEM131L, LHX9, SLC4A3, CDK1, ARHGAP11B, IQGAP3, TYMS, KCNIP3, UCHL1, MEDAG, TOP2A, MCTP2, PRKX, TCEAL6, MELK, HOXA5, CDCA7, STMN1, UBE2T, BHLHE41, GXYLT2, SFRP1, YTHDC2, NCAPH, SGO1, FOXM1, POSTN, SKP2, SKA3, PRC1, CKS2, H3C12, CDCA5, NEK2, ITGB6, NDC80, KPNA2, SLC1A4, GLDN, LRIG3, EMB, PLK4, GPR137, MT1A, CCDC7, MTSS1, PDGFRB, MEST, HHIPL2, JPT1, RRM2, COL3A1, PLCE1, ST6GALNAC4, C1QTNF8, CACNA1C, SHCBP1, CCNB1, LTBP3, GABRE, LDHB, CDC20, ACVRL1, CDH11, RAD51AP1, CIT, SPRYD3, NHERF2, FGF1, FRRS1, RRAGB, CDCA8, NRM, COMMD3-BMI1, APOD, SLC38A4, MCM10, RAC2, IGFBP2, KIF4A, PLEKHG2, CCDC150, GGH, STEAP3, RACGAP1, ZNF229, BUB1B, TK2, CRTAC1, DIAPH3, CDKN2B, SLC2A3, LTBP2, MID1, SIRT1, IL11RA, FLNB, FOXD1, DTL, ANKRD12, NPNT, NOTCH3, LDB2, USP53, CLU, CD55, PPP4R4, PAPPA, GLT8D2, MFAP2, SPC25, NFATC4, SETD7, CENPU, KIF11, SERPINA1, SOD3, MT1G, ANLN, TP53I13, PLCD3, MFAP4, ATAD2, PDE5A, CENPF, DLGAP5, PCLAF, H1-5, S100A16, BUB1, MAD2L1, FMC1, TROAP, PRR11, EFHD1, CCNB2, NUF2, MARCKS, PBK, SMOC1, NXN, RETREG1, PTPN18, H3C6, TNFRSF6B, GAB2, JAM2, RMI2, KIF23, GLA, NEDD4L, HJURP, NPPC, MELTF, APOC1, ESCO2, AURKB, GAS2L3, CKLF-CMTM1, IMPA2, ANOS1, KLHDC8B, BLM, RASD1, TRIP13, TRPV2, MND1, DEPDC1, SYTL2, CHEK1, ARHGAP11A, FGF2, FBXL2, CDCA3, RCN3, NID1, PARM1, CLDN11, STC1, RAB43, SACK1D, EBF1, KNL1, NUSAP1, CKAP2, CENPA, UBE2C, H2AC16, AURKA, CCNA2, BIRC5, FMN1, MSRB1, H2AC13, NCALD, MYO1B, SGCE, BMP7, ASPM, PPP1R9A, NCAPG, KIF15, FAM20C, NT5E, CENPE, SERPINH1, CENPW, AGAP4, BNC2
Column: 41467_2018_5573_MOESM11_ESM.xlsx-Sheet1-Unnamed_6
Caption: determine which genes were specifically enriched at each stage, we used WGCNA to define **9**  Supplementary Data 9

Genes (1113): TTC21B, CHCHD10, CHAC1, HSD11B1, PFKFB2, CLEC4A, NRK, LYST, IL16, DHX36, LYNX1, ZNF562, MAP4K3, DLG4, RIC3, ZNF154, BEND6, TAFA5, H2BC12, IER5, ZNG1F, EPHB2, KLF4, BCL9, OGT, GRP, FGFR3, CCNT1, KRT19, KCNAB3, REL, SCML2, ARHGAP8, EXT1, ELOVL4, GAL, FYN, E2F6, CEP97, KLHL42, COL9A3, HMBOX1, IFNGR2, ACP3, LIN7A, AGO2, TOMM20, DCC, TTC39A, HHIPL1, TRIM36, ANO6, ADIRF, ZDHHC20, PCDH9, TMEM170A, ERI1, LUC7L, HES6, C1R, UTS2B, PANK3, NBPF9, SLC16A3, C8orf76, CENPO, SQLE, NCKAP1, WDR27, HYCC2, TGFB2, GABRP, EPHA1, NUP160, IL1RAP, ZFYVE16, DAAM1, ZNF93, SCD5, NAIP, FZD7, KLF11, JAZF1, MFSD11, FRY, MTPAP, PRKCE, FDPS, PROC, MSMO1, TET3, FDFT1, HAPLN1, DPT, CBS, ZKSCAN2, CD83, ZNF701, EZR, CASP2, FAXC, ABI3BP, LBH, ZNF382, PARD6G, BMP5, CADM2, PTPN22, CEMIP, RGPD6, FOXA3, SYCP1, RPS6KA6, APOL3, MLH3, ZNF112, SUSD5, ATP8B1, ZNF92, CAPN6, CNKSR3, PMAIP1, BMF, MTSS2, PTGFRN, TAPBPL, ATP2B4, ADGRL1, LRRC37B, SUPT3H, ZBTB2, TSC22D3, PMP22, BEX1, ANKRD46, CCDC28B, CGRRF1, FLNC, KLHL24, PGM2, PPP1R13B, ITGA6, ERAP2, VWCE, PPTC7, RPS16, ZNF567, RABGGTB, PTPRZ1, PLGLB1, SACK1B, ZNF33A, DISP1, SYT15, MOXD1, PDZD8, FMNL2, CAMK1G, DES, OGA, MCTP1, KRT15, CDKN2D, ZNF543, ADAM19, GPR176, RAP2C, OMA1, TRAPPC2B, ZNF486, RLBP1, SPIN4, HIVEP1, CST1, HSPA4, TBC1D3D, RPL31, RFLNA, GPBP1, H4C13, ZSWIM7, TJP2, SUGT1, PPP2R5A, CNOT6L, CTSZ, PGAP1, CHST11, ID1, RALGAPA1, ADM, TRIM24, TP53BP2, CLMN, SRSF12, ZNF385B, SCARA3, MVP, CERS6, ZNF43, PLAGL1, NPIPB4, ETFB, BCL2L11, HLA-F, SH3PXD2B, S100P, RUBCNL, SNX7, KIAA1328, GPCPD1, KLF2, BAIAP2L1, SLC13A5, H2AC11, CYCS, GFAP, ZC3H8, CES1, CREB1, PTK2, PHLPP1, JPH1, LRRTM1, GDF6, SESTD1, CASP3, ZNF571, ZNF300, PRRT2, TPR, SAXO2, CFAP20DC, ADGRA3, ORAI1, ZNF559, HEXIM2, UBE2E3, COX17, PYGO1, RASEF, SELENOI, CPE, TOPBP1, MSANTD3-TMEFF1, RYBP, RUNX3, MRGBP, VCL, SOX8, PTGR3, DCP1A, TFPI, HECTD2, NPIPB9, KCNN4, USP33, SRSF6, ARG1, SMAD9, KLHL28, MUC1, NTN4, C1QTNF3, DHCR7, POGLUT2, FBXL20, HSPB6, GPATCH2L, NRXN2, WFDC2, HS6ST2, TIAM1, DACT3, KANK1, ARHGEF40, HMGA2, ZNF841, TXNL4B, RAPGEF3, RPS4X, ZNF140, SREBF2, GPR88, CASTOR1, CHTOP, RNF175, FIBIN, SLC1A3, SHISA9, H3-3B, ZNF516, ZNF493, NDUFAF5, ANKZF1, CLXN, ARFRP1, IL10, PROM1, SPA17, PTCHD1, HSF2, DTNA, CTHRC1, FRMD4A, CD101, KIF21A, CAMLG, MATN4, PLXNB3, PCDH7, AADAT, CDA, COL11A2, GPR183, PIGH, RFX3, GAS1, FAM156B, MARCKSL1, NHSL2, RUNX2, CST3, MYRF, TAGLN, TIGD1, BHLHE40, SUV39H2, N4BP2, EGR1, H2BC5, NETO2, MAP9, TLL1, RAP1GAP, ZNF354A, NOL4L, H1-0, DNM1, RPS8, OMG, IRF2BP2, GRIA2, SLC25A36, SYNC, FAM169A, TSC22D1, MED12L, ZNF585A, MANSC1, GGA2, HS3ST1, GPRC5B, SLC35D1, CAMK2D, SRPX, DENND3, RPL15, NDUFAF4, TDRP, EBLN2, ZSCAN18, ZNF561, LTA4H, RPL10A, FOS, MIS12, FGFR2, C1QTNF1, GPX7, PID1, CCDC28A, ZFP30, GSKIP, SLC19A1, ZBTB21, CEP78, OMD, ELN, CLSTN3, TRERF1, ZBTB10, FABP7, LDLR, NEIL3, SLAIN1, NPRL2, PTK7, GZF1, ZBTB39, ZNF527, S100A9, PAX8, SNX5, RPL22, ZNG1B, WHRN, FGF18, PIM1, MAFB, TMEM97, CYSTM1, SUPT20H, SERPINB8, ZNF544, ZBTB34, CSGALNACT1, MAP3K2, LPCAT1, ZNF525, RPL24, GAREM1, MBOAT2, RPS6KA1, GABBR1, MARK3, TUBB2B, OBSCN, ZDBF2, PSORS1C1, NET1, KIN, CAB39, ARFGAP3, TENM1, HADH, MCOLN2, H4C5, SYNGR3, YRDC, IGF2, NFIL3, GHDC, RPS10, PITX1, COL9A2, TRIB1, ZNF660, NKTR, EEF1A1, TCF12, BACH1, EIF4A2, APBB2, B3GNT5, PDE9A, ST8SIA1, LRRC8C, CCDC71L, PARP8, IL10RA, PEG10, STK32B, PABPC4L, MOSPD2, TMEM39A, G2E3, USP24, THAP2, COX7A1, AIF1L, CEP95, ETNK1, EPM2AIP1, PRKAB2, DMTF1, BACC1, ADNP, ENOX1, VSNL1, ABHD3, TSC1, NOCT, EML4, FAT1, SRSF7, PLAG1, REV3L, IGF1R, CILP, TSEN34, PEA15, SSX2IP, H3-3A, WSB1, GLCE, ZNF814, INSIG1, ZNF697, RPL13A, MC1R, SERTAD4, CEBPG, NCAM2, ZDHHC9, RAVER2, EZH2, TOP2B, TANC2, KDM6A, VCPKMT, AGPAT4, ST20-MTHFS, ZBTB5, PRDM10, ITGB7, CST6, DOCK5, DUSP2, DCLK1, SORBS2, EFCAB3, MYH10, GPC3, SFMBT2, TRAF5, H4C6, GNG4, HMGCS1, RNFT1, CSF1, HSP90AB1, SETD5, ECHDC2, GPAA1, ARHGAP32, SLC25A17, PIAS2, CDH19, SLC26A4, CCNDBP1, FNTB, ZNF615, RPS9, MATN1, ZNF518B, SMAD1, FLVCR1, PPAT, GLRX, FANCG, COL9A1, SORBS1, ZFPM2, SLC25A29, LEMD1, SF3B1, NRAS, NLRP1, ZNF844, DDX17, KCTD4, ATL2, CEP85L, ZNF415, AASS, RIPK4, PRKCI, GTF3C3, GBP2, KCNT2, RPS6KA5, MLLT10, B3GAT1, PELI1, LSP1, H2AC19, SHOX, RPL7, RGS16, UNC5C, ACAT2, WRN, KCNK9, CTH, ZNF217, SEC61A2, ABHD12B, DENND5B, MEX3C, IGF2BP3, CCNT2, ADGRG6, MPZL2, SCUBE2, TTL, COL2A1, TMEM163, AGTR2, EFNB1, LRRC8B, HELZ, PRKD3, SYNE2, TMEM131, ZNF616, NSUN7, NUP58, SLC35D2, VIT, CAND1, DCP2, EIF1, STARD4, DNMT3A, CA13, LBR, EFNA1, SPR, ETV1, NSG1, CA8, SETBP1, RCN2, FUOM, MATN3, SMAD7, CCNI, ZNF430, PTHLH, H2BC21, PCGF3, FHIP1A, ZNF281, DOCK10, SOX11, ZNF121, MPHOSPH9, EP300, C1orf53, THOC3, EGR2, WNT16, FBL, HMGCR, KDM5B, FGGY, MASP2, FLI1, CENPN, OXCT1, ZNF548, ZNF334, RPS11, CCDC107, RERG, NF1, UXS1, PAK3, NBPF1, SLC2A1, INPP5F, RPS5, CTXND1, KIF26B, DIRAS2, ITGB1BP2, ZNF708, CRELD1, TUBA4A, H4C9, RPS3A, LAPTM4B, SIX5, NPTX1, KLHDC10, TNFSF13, H2BC11, ATP1B3, RPL6, TYMP, A4GALT, KDM3A, CCND2, NR4A1, RNF144A, COXFA4L2, FAM89A, ZNF85, MMP7, COL25A1, BTAF1, STARD9, MT1M, SETMAR, NTAQ1, NPW, TMEM154, RPL35A, N4BP1, SLC7A2, CYP27C1, GNG2, IFI30, LPAR4, DIO3, SOCS6, NLGN4X, MIB1, SHISA2, HSPA4L, BIN1, NNMT, MEIS2, ZNF550, CCDC88A, ADNP2, TRADD, RB1CC1, CREB5, SNAP25, TRIM9, TTLL10, SOX6, ZNF180, LRRTM4, DIPK2A, ZNF714, FAM171A1, SPACA6, ZNF460, GNG5, ZNF680, ODAPH, WDCP, BMPR1B, ADCYAP1R1, SCN1A, ZNF423, ETV3, NR1D2, F3, THOC6, WNK3, BLMH, TM6SF1, GTF2I, NIM1K, ZIK1, EPC1, MAN2B2, PKN1, TGIF2-RAB5IF, HSPA13, RPS25, DPY19L2, PPP1CC, KMT5B, ENG, ROBO2, RPS14, HNRNPA1L3, TCFL5, NRIP3, PKIA, ACVR2A, TMT1A, IGSF11, MED13, CCNB1IP1, BAMBI, TERB2, SERF1B, ANKDD1A, EME1, LGR4, PTN, CACNA2D3, EFR3B, COL4A1, CALB1, CHADL, B4GALNT4, FSTL4, COL5A1, ATP2B1, KBTBD8, LOXL2, COL7A1, ITIH6, FAR1, SIK3, PUM2, XIRP1, IFRD1, RPGR, SLC49A3, SFRP2, ZNF385C, GLCCI1, PRICKLE1, SERPINE3, NID2, CXCL16, ST8SIA4, FAT3, SORD, CDHR1, CYP51A1, ZNF671, SMIM11, GNAI1, SPSB4, RPL5, SLC25A3, MTF2, LINGO1, ITM2A, MEF2A, CDADC1, DEPDC1B, SDC1, RTN4R, FARP1, ARHGEF3, MMP13, COL19A1, CAMK4, ZNF626, ZNF90, PRG4, PAPOLG, XYLT1, PAK1, IGDCC4, ITGA9, GATAD2B, JMJD1C, ZNF721, FXYD6, MYL9, POGZ, EFNB3, LRFN5, H1-3, LIPG, RCN1, MYO1E, FAM13A, PTBP3, CD79B, KLF12, FBXO5, XPO5, GPC4, DDX18, BRWD3, PLBD2, ECM2, IGFBP7, NLGN3, ZNF506, AFF4, TPT1, RPS13, SLC38A5, PIP5K1A, NDC1, MRGPRF, CDHR3, IGSF9B, NKX6-2, PRPF39, MSX1, CD14, NCBP1, CDK2, SSC5D, RHOB, DEPP1, RNMT, GALNT13, NPIPB5, PITX2, MDGA1, ELOVL6, SLC15A3, GPX3, ALKAL2, SLC7A3, IER2, CDKL5, SUCO, APPBP2, PAFAH1B1, STRIP2, ZNF256, POPDC3, COX6B2, BTBD3, LRMDA, KLHL15, WSCD2, PRH1, KIF18A, ARID2, ACVR1C, ISM1, TMC8, PALMD, RANBP6, MT1F, AGPAT5, PROX1, EFNA4, DDIT4, HTRA3, EGFLAM, ITGB8, PLXDC2, PLAC1, KDM1A, PEBP4, SKIL, CTSD, ABTB2, EIF1B, RGS2, RAP2A, HAS2, XPO1, COL24A1, IKZF5, NEO1, SLC10A7, TBCK, TTC21A, COL11A1, PCNX1, RPL23, ZNF529, RPL17-C18orf32, SRGAP2B, RPL30, TUBB2A, CDK19, EGFR, TRIM61, ZNF322, ZNF431, TNFRSF14, ASNS, TCF3, MMP16, DIO1, ODC1, IGF2BP2, ZNF10, FADS2, SCARB1, PDLIM1, PNPLA2, RNF217, AFF2, KLF7, IPO9, PTP4A1, GPR162, RFTN2, STC2, AVIL, GPR50, REST, ATXN1, CEP83, MPP3, HERPUD1, FAM135A, KCNK2, PCSK5, YOD1, FAM171B, TMEM41B, CDK6, INPP4B, ERG28, ADORA2B, WLS, PLAAT3, SEMA3F, RPS15A, PDXP, RBM14-RBM4, PSPH, ECM1, IGFBP5, EPYC, TMEM263, KLHL23, NKRF, CBX5, NLK, KDM5A, EBP, CPXM1, CASP4, TMEM107, RBBP6, CGREF1, CRYAB, CLCN5, CSRP1, DUSP6, ZNF283, ETV5, GNB4, RASGRP1, TSC22D2, RIMKLB, CSTF1, PDZD2, CPAP, DACT1, PPP1R15B, ZNF789, TENM3, ZNF81, RPL21, CSPG4, HLA-DPA1, DPH3, GNAS, SMARCA1, CLIC6, KIAA0586, TBC1D8, TIMP4, ACSM2A, ING3, TESK2, DONSON, H2AC18, EBF4, EPCAM, SLC25A5, FZD2, CNMD, NUDT17, SERPING1, ZNF667, RNF114, ART3, DLK1, CCNA1, ZNF417, ADIPOR2, ARL5B, XG, ACTN2, ATP1B2, SACS, IDI1, SCUBE3, CAMK2N1, ZNF266, KIF1A, ELP2, FBN2, SRSF3, FYB1, MDM4, PRSS35, SCHIP1, FAM110C, JAM3, FOSB, LAG3, ZNF280C, KLHDC2, RPL9, MLF1, ZNF354B, TRO, TRIO, ADAMTS3, GOLGA6L4, MOB1B, PEG3, DMD, ITGA11, TCEAL5, DCAF10, ATP23, HBP1, SRGAP2, RPS12, CCNL1, TUBB3, RPSA, LSAMP, KCNN3, CADM4, NREP, POLD4, EDNRA, SPDYE2, TIA1, TMEM81, ZIM2, RPS20, SH3PXD2A, VCF2, AGO3, ZC3H11A, DSG2, MERTK, ZNF254, SNAI2, CADM1, PCDH10, RPS6KA3, GPR3, TBC1D1
Column: 41467_2018_5573_MOESM11_ESM.xlsx-Sheet1-Unnamed_7
Caption: determine which genes were specifically enriched at each stage, we used WGCNA to define **9**  Supplementary Data 9

Genes (279): AKAP8L, AEN, LY96, MISFA, NCK2, YES1, SLC7A1, NAV2, RPUSD2, PRDM11, HSPB8, IGSF3, GALNT9, WWC1, PPRC1, C1S, DEFB1, LPL, TCERG1, IFITM2, NR2C2, WDR90, IFI27L2, GLI2, INPPL1, PRCD, PRDM16, SEMA7A, PLEKHA3, PLCXD1, SORL1, SETDB1, GCN1, SFRP4, HDAC2, ITGA3, PITPNC1, SQOR, ZNF146, WIF1, MGST2, POLR3E, GAS7, NFATC2, NQO1, ETS2, IPO7, PPP1R10, FBXO11, FMNL3, AMD1, FMO4, CPS1, RNASE4, ELOVL5, SOX7, F8, B3GNT4, COL18A1, PLCB4, SPRED1, TNIK, ZCCHC10, SRGN, RBM14, CYBA, LUM, CYP4V2, FABP3, ADORA2A, GBP3, HS3ST3A1, PIM3, WDR37, MVD, EPHB4, VEPH1, NFKBIA, IZUMO2, CYGB, ILF3, TRIM21, MAK16, EPDR1, NOP58, LBP, HNRNPA1, TJAP1, HINT2, KLF10, HSPA8, GBA1, ARC, ZSCAN2, CRY1, TBC1D30, TMEM51, PLCG1, B2M, DUOX1, CCN6, CEP85, CALML4, PCSK1, CFI, GJC1, SESN2, PALM2AKAP2, RGS5, KSR1, RAB15, TMEM255B, ITGBL1, SFPQ, MYH14, SPHK1, ANXA4, UTP15, CIMAP1B, SCN8A, STK10, LIF, WRAP53, GOT1, CEMIP2, AZIN1, MAST2, PLA2R1, PNN, SLC7A5, MFSD2A, TRA2B, SRF, RGN, LENG8, CTPS1, NME5, CTSA, FAM229B, NIPAL1, PAWR, ZSCAN5A, SULT1C4, MTHFD2, SERTAD1, ZBTB46, CDK11A, PYCARD, IKBKE, RGPD5, POPDC1, ELK3, COMT, HNRNPH1, DGKI, PEX5, COPZ2, PRKCD, ERF, VAT1, DTX3L, STAC2, ZBED6, DGKH, ACSS3, ZNF195, SPTY2D1, WDR83, ARLN, PRPF40B, IGFBP6, INAVA, ERCC8, GAS6, SYNGAP1, TPRG1, TAS1R1, AKR1C3, CMTM8, POLB, DRC11, FGFR4, DNPEP, DPYD, PSMB10, BCAR3, HEXB, MVK, CNKSR2, SRPK1, NFKBIE, SAMD9L, GABRR2, STRA6, DOT1L, PPP2CA, ZCCHC3, RTKN, OAF, RAET1G, VAMP5, TIMP2, SAA1, ORC2, SFXN2, RAI1, GLIPR1, MYOC, NRBP2, U2AF1, EMSY, NPC2, AUH, SPAG9, FASN, LRP4, RRP15, RASL10B, BIRC2, RCAN2, PICK1, ZNF566, MSH6, STEAP2, CNKSR1, ASAH1, NPIPB11, PRUNE2, SLC12A2, KDM6B, STAG3, PAK1IP1, TRAF4, WASHC3, CRACD, NFATC1, RSKR, NSDHL, NASP, STAT2, SMO, COL27A1, F8A1, RASGRP3, HSPB7, RELB, ADPGK, HTRA1, RBM33, JUND, DDX60, CYBRD1, CNOT6, PGPEP1, BRD2, UCK2, MR1, ZNF551, COPS3, C1GALT1C1, PSD, NPIPB13, CNTNAP3, GPT2, RCC1, ISOC1, MYO9B, SPX, CITED2, TNFSF10, KLF5, POMT2, CHST10, GRK3, RSL24D1, DCAF4, GPR61, CP, SLPI
Column: 41467_2018_5573_MOESM11_ESM.xlsx-Sheet1-Unnamed_8
Caption: determine which genes were specifically enriched at each stage, we used WGCNA to define **9**  Supplementary Data 9

Genes (112): HSF4, ZBTB20, PAX7, HEY2, FOXD3, ZSCAN10, SOX3, PAX2, SOX21, VSX1, LBX1, EPAS1, CRX, SOX15, GRHL1, SOX13, SP140, EGR4, ESR1, FLI1, LMO4, HES6, SMAD3, ZNF215, UHRF1, NR2F2, BCL11B, HEY1, HOXB7, MEF2B, POU3F1, MYT1, NHLH1, AR, TFAP2B, HOXB6, OLIG2, SOX10, MYF6, MYOG, TLE4, MYCN, NKX2-8, ZNF85, HOXB8, MSC, SOHLH1, ATF5, RORC, ZNF391, ZNF536, MYBL2, E2F2, POU4F1, NR3C1, MYCL, ETV6, ARID3B, NFATC4, HMGB2, TBX1, FOXO1, BCL6, HOXB3, POU5F1B, TCF21, TF, E2F8, RCAN1, PITX2, MYOD1, TCF7L2, HOXC8, ZNF134, PITX3, ZIC1, TGIF2, E2F7, ZNF565, ESRRG, ELF4, HOXB5, MYBL1, TBX6, INSM1, FOXM1, MYF5, RFX4, HEYL, TP73, BNC1, HIF1A, MSGN1, SOX2, RELA, ETV2, ZNF367, TCF4, DMBX1, PROX1, ZNF577, MEIS1, POU6F2, TCF15, ZNF138, KLF2, RARA, KLF7, GCM1, ZBTB18, NR2E1, TCF19
Column: 41467_2018_5573_MOESM7_ESM.xlsx-Sheet4-Unnamed_2
Caption: Supplementary Data 5

Genes (413): TAF5, ZNF250, ZSCAN30, ZHX2, GABPA, CEBPG, NR2C2, MRTFB, BATF3, ZFP37, SOX5, ZKSCAN3, HOXD9, GTF2IRD1, GABPB1, ZNF605, NR2C1, AFF1, ZNF528, ECSIT, MAFG, TFDP1, NEUROD2, POU5F2, YY1, ZNF544, CITED2, ZNF449, ZNF207, PURB, RERE, PAX6, ZKSCAN7, CTBP1, TAF13, TCF25, ZNF490, MEF2D, ZNF19, TAF4, ZHX1, ZNF300, ZNF345, SMAD4, ZNF396, TFAP2C, ZNF420, HCFC1, GTF2H3, SOX1, ZNF677, ZNF71, ZNF260, ZNF226, NFYC, SMAD6, SMAD5, ZNF623, ZIM3, CBFB, CHCHD3, FUBP3, ATF6B, ARHGAP35, ZSCAN9, FOXO3, POU2F3, ZNF251, NFATC1, KMT2B, PLSCR1, RB1, NR1H2, RXRB, STAT2, KLF17, MLX, MESP2, ZNF292, CREM, ZNF354B, ZNF320, SUB1, TRIM28, ZNF33A, BACH1, ZIM2, SIN3A, CNBP, SMAD9, ATF6, ETV1, ZBTB17, DMTF1, TP53, ZSCAN21, ZNF75D, CUX1, HMGA2, ZNF607, HNRNPAB, ELF1, YBX1, ZRANB2, ZNF7, ZFP3, ZNF197, TFAM, TEAD4, MGA, KAT7, SMAD2, E2F3, FOXL2, RBCK1, TAF1B, HIRA, PURA, ZNF808, ZNF780B, ZXDA, CC2D1A, NFIL3, TAF5L, GATAD1, NANOG, ZNF585B, TADA3, SCMH1, KLF4, ZNF383, GATAD2A, IRF9, ZNF229, ZNF354C, ZHX3, BATF, ZNF43, ZBTB4, HOXD8, ZNF665, ZNF415, GZF1, PRRX2, MZF1, NFIC, POU6F1, USF2, E4F1, ZNF286A, YEATS4, ZNF880, CREBZF, TCEAL1, TXK, ZXDC, PA2G4, ZNF615, ZNF175, ZNF83, SIX1, ZNF616, FOSL1, ZNF2, FOXD1, SP3, ZNF571, ZNF621, YBX3, ZNF283, ZNF189, MTF1, CNOT8, KMT2A, ZNF394, RFXAP, ZNF500, ZSCAN26, NFYB, TBX4, ZNF74, TBP, SNAPC5, ZNF133, ZNF879, CC2D1B, ZNF611, MAX, SLC30A9, NFX1, ZNF816, FOXE1, POU2F1, HNRNPK, BMAL2, AEBP2, NFATC2, GTF2I, FOXJ2, MTA1, ZNF836, ELF2, PCGF6, PBX1, KDM5A, PHF1, NFE2L1, ZNF445, PLAG1, PAXBP1, RFX3, HSF2, SNAPC2, TF, MSL3, YLPM1, PAX9, FOXK2, ZNF546, ZFP82, PLAGL2, TARDBP, ELK4, ZNF461, ZNF696, KLF3, TBR1, ZNF493, MLLT10, ELK3, ZNF573, TFE3, ZNF28, NRL, ONECUT2, TAF6, ZNF174, CLOCK, ESRRA, ZSCAN12, ZNF224, CNOT7, AHCTF1, GMEB1, AATF, ZNF606, BARX2, ZNF37A, ENO1, ZNF23, ZNF514, STAT1, KDM5B, FOXN3, NFE2L2, ZNF780A, NFATC3, ZKSCAN5, ZNF629, ZNF302, FBXW7, E2F6, CREB1, ZNF202, NME2, DBP, HMG20A, HMGB1, ZNF157, PHF5A, ZNF322, GATAD2B, ZNF33B, RFX7, HINFP, ZNF470, ZNF146, AHR, REST, ZFP42, SREBF2, FOXP4, TRPS1, MTA2, ZSCAN20, STRN3, RNF4, SCML2, NR4A2, ZFP30, ZNF26, MBD1, SLC26A3, ZNF639, IRF2, ZNF841, LCOR, ZNF432, ZNF35, GLI3, ZNF148, ZNF471, ZNF234, TGIF1, CSRNP2, CREBBP, CTCF, ZNF165, REXO4, ZNF317, ZNF782, EHF, ZFP2, STAT6, MEF2A, NFAT5, ZFHX3, FUBP1, ZSCAN16, PITX1, MAFK, ZNF658, ATF7, ZNF311, HNF1A, ZFP1, ZNF717, DMRTA1, TFCP2, NCOR1, ZFPM1, HDAC2, ATF4, CREB3, ZNF274, ZNF135, ZNF746, PHTF1, ID1, ATF1, ZNF45, ZKSCAN8, ZNF699, FOXD4, KLF12, ZNF655, ZNF232, ZSCAN25, SIM2, ARNT, GCFC2, TBX15, MYNN, CEBPZ, TEAD3, ZNF121, ZNF12, STAT3, AFF4, HOXA13, LZTS1, ZNF154, ZNF501, ZNF484, AEBP1, FOXD2, ZNF600, ZNF24, RCOR1, SUPT6H, BMAL1, SUPT4H1, ZEB1, GPBP1L1, PGBD1, CGGBP1, MMP14, E2F4, ZFP28, TADA2A, ZNF41, SP1, ZFAT, SRY, GLIS3, ZSCAN22, USF1, ZNF235, DDIT3, ZNF568, ZNF540, HSF1, HDAC1, ZNF81, ESR2, CREBRF, ZNF518A, ZNF263, TFAP4, POU4F3, PFDN1, MLXIP, CREBL2, BLZF1, UBP1, NPAS2, MSX2, MECP2, BRD8, RUNX1, LZTR1, UBN1, ZFP14
Column: 41467_2018_5573_MOESM6_ESM.xlsx-Sheet10-Unnamed_2
Caption: Supplementary Data 4

Paper: PMC6128860 (part 2 of 7)
